Gene lists read by software from the paper's tables and supplementary files (Rummagene). Names were converted to human gene symbols, whatever the organism studied; row order is not kept.

Genes (28): AKT1, APC, BRAF, CDKN2A, CTNNB1, EGFR, FBXW7, FGFR2, GNAS, HGF, HRAS, IL6, KRAS, MAPK1, MPO, NRAS, PIK3CA, PIK3R1, POLE, PPP2R1A, PRL, PTEN, RNF43, SPP1, TIMP1, TOP2A, TP53, WFDC2
Column: mmc1.pdf-9-Biomarkers

Genes (18): AKT1, APC, BRAF, CDKN2A, CTNNB1, EGFR, FBXW7, FGFR2, GNAS, HRAS, KRAS, NRAS, PIK3CA, PPP2R1A, PTEN, RNF43, TOP2A, TP53
Column: mmc1.pdf-10-Gene

Genes (14): APC, BRAF, CDKN2A, CTNNB1, FBXW7, FGFR2, GNAS, KRAS, PIK3CA, PPP2R1A, PTEN, RNF43, TOP2A, TP53
Column: mmc3.xlsx-Sheet1-Unnamed_3

Paper: PMC12152359
